Gene lists read by software from the paper's tables and supplementary files (Rummagene). Names were converted to human gene symbols, whatever the organism studied; row order is not kept.

Genes (19): ACTB, B2M, GAPDH, GUSB, HMBS, HPRT1, IPO8, PGK1, POLR2A, PPIA, RACK1, RPL11, RPL24, RPLP0, SDHA, TBP, TFRC, UBC, YWHAZ
Column: 41598_2020_Article_74380.nxml--Candidate_gene; 41598_2020_Article_74380.nxml--Gene
Caption: Table **3**  Gene stability ranking: The ten most stable genes selected on the basis of lowest CoVs, or by inputting Ct values into GeNorm and Normfinder algorithms from the prospective bladder cancer cohort and TCGA bladder cancer cohort. (*’common’ refers to genes which appear in the top ten most stable genes in all three measures of stability (CoV, GeNorm and Normfinder))UBCRPLP0HMBSGUSBTBPPPIARPL11

Genes (14): ACTB, GUSB, HMBS, HPRT1, IPO8, POLR2A, PPIA, RPL11, RPL24, RPLP0, SDHA, TBP, UBC, YWHAZ
Column: 41598_2020_Article_74380.nxml--CoV

Genes (14): GAPDH, GUSB, HMBS, HPRT1, IPO8, POLR2A, PPIA, RACK1, RPL11, RPL24, RPLP0, SDHA, TBP, UBC
Column: 41598_2020_Article_74380.nxml--GeNorm

Genes (13): GAPDH, GUSB, HMBS, HPRT1, IPO8, PGK1, PPIA, RACK1, RPL11, RPLP0, SDHA, TBP, UBC
Column: 41598_2020_Article_74380.nxml--NormFinder

Genes (7): GUSB, HMBS, PPIA, RPL11, RPLP0, TBP, UBC
Column: 41598_2020_Article_74380.nxml--Common

Paper: PMC7560892
